Paper: PMC9135339
Gene lists read by software from the paper's tables and supplementary files (Rummagene). Names were converted to human gene symbols, whatever the organism studied; row order is not kept.

Column: pgen.1009973.s018.xlsx-Allelic_ATAC-GENE
Caption: **S12 Table**  Identification of genotype-dependent.(XLSX)  Click here for additional data file
Genes (14): SRP54, PRORP, ZNF652, IL6R, PPP2R3C, IL18RAP, ZPBP2, ZNF365, SLC2A4RG, LIME1, RPRD2, ETS1, IL33R, ZGPAT

Column: pgen.1009973.s008.xlsx-QC-ChIP-seq-Experiment; pgen.1009973.s008.xlsx-QC-ATAC-seq-Experiment; pgen.1009973.s008.xlsx-QC-RNA-seq-Experiment; pgen.1009973.s019.docx-0-Patient_ID
Caption: (**S2 Table**)  Quality control summary.(XLSX)  Click here for additional data file
Genes (7): SLC44A3, PSEN2, SLC44A4, SLC44A5, SLC44A1, SLC44A2, APP

Column: pgen.1009973.s016.xlsx-Pairwise_foldchange-Feature
Caption: **S10 Table**  Analysis of RNA-seq datasets.(XLSX)  Click here for additional data file
Genes (25): STAT1, ZC3HAV1, LGALS1, UFC1, CD74, BAX, CTSC, PIM1, TNFRSF4, WSB2, SOCS3, IL2RB, CD5, DYNLL1, DDT, MAP2K3, IFNG, LTA, STAT3, ARID5A, CCND3, MT2A, ID2, SAMSN1, C12orf57
